Paper: PMC11466140
Gene lists read by software from the paper's tables and supplementary files (Rummagene). Names were converted to human gene symbols, whatever the organism studied; row order is not kept.

Column: medi-103-e38606.nxml-Table_1-Unnamed_0
Genes (10): ALG3, BSG, CISD2, FKBP3, H2AX, HDAC2, LDHA, RUVBL2, SSBP1, VDAC1
